Source: Rummagene, which extracts columns of genes from supplementary tables. Genes are given as human symbols even where the study used another organism, and not in the table's order.

Genes (6): CTLA4, HAVCR2, LAG3, PAFAH1B3, PDCD1, TIGIT
Column: 12672_2023_845_MOESM1_ESM.docx-1-Gene
Caption: Additional file1 (DOCX 1134 KB)

Paper: PMC10709286
